Paper: PMC11714211
Source: Rummagene, which extracts columns of genes from supplementary tables. Genes are given as human symbols even where the study used another organism, and not in the table's order.

Column: ADVS-12-2410285-s003.xlsx-S2-Table_S2_The_PD-L1-associated_gene_network_relationship; ADVS-12-2410285-s002.xlsx-S2-Table_S2_The_PD-L1-associated_gene_network_relationship
Genes (197): ACKR5 ACTB AKT1 APLNR APP AQP3 ATM ATP2A3 ATR AVPR2 BAG3 BRCA1 BSG BTNL9 C19orf38 C3orf18 C5AR1 CA14 CALM1 CAND1 CCDC8 CD274 CD40 CD70 CD80 CDC5L CDK2 CDK5RAP3 CHRM4 CIP2A COG1 COG2 COG3 COG4 COG5 COG6 COG7 COG8 COMMD8 COMTD1 COPS5 CRACR2A CSNK2A1 CUL1 CUL3 CUL7 CXCR4 CYB5B CYSRT1 DOLK E2F1 E2F4 EED EFNA4 EFNB1 EGFR ELAVL1 EP300 EPHA1 ESR1 EWSR1 EXOC1 EXOC7 F2RL1 FAM114A2 FAM174A FAM234A FBXO6 FFAR1 FN1 FPR1 GABARAP GABARAPL1 GABARAPL2 GCGR GCN1 GOLGA2 GPR17 GPR45 GRB2 GSK3B GYPA HACL2 HCST HDAC1 HEATR1 HIP1R HLA-B HNRNPA1 HNRNPU HSP90AA1 HSP90AB1 HSPA1A HSPA5 HSPA8 IFI16 IKBKG ILK INTS2 IPO7 ITGA4 JUN KIF14 KIR2DL4 LRRC25 MAX MCM2 MDM2 MEOX2 MGARP MINPP1 MLNR MOV10 MTOR MYC NEDD8 NF1 NPM1 NPTN NTRK1 NUP85 NXF1 OBSL1 OCIAD1 OPALIN OPRM1 ORC4 P2RY10 P2RY8 PACC1 PDS5B PEX19 PI4KA PNKD POLR2A PRKACA PRKCA PRKDC PTPN11 RAB35 RBL2 RINT1 RNF2 RPA1 RPA2 SAAL1 SCN2B SCN3B SEMA4C SIGLECL1 SIRT7 SLC39A11 SLC60A1 SLC7A3 SMAD2 SNW1 SOX2 SRC STAG1 SUMO1 SUMO2 SUMO3 TACSTD2 TAF1 THADA TMEM160 TNFRSF1A TNPO1 TNPO2 TNPO3 TP53 TPST2 TRAF2 TRAF6 TTI1 TUBA1A UBC UBD UBE2I USP22 UTP20 VAC14 VCAM1 VCP VIPR1 VIPR2 VSIG1 VSIG2 XPO1 XPO4 XPO6 XPO7 YWHAB YWHAG YWHAH YWHAQ YWHAZ

Column: ADVS-12-2410285-s003.xlsx-S2-Unnamed_1; ADVS-12-2410285-s002.xlsx-S2-Unnamed_1
Genes (185): ACTB AKT1 APLNR APP AQP3 ATM ATP2A3 ATR AVPR2 BAG3 BRCA1 BSG C5AR1 CA14 CALM1 CAND1 CCDC8 CD274 CD40 CD70 CDC5L CDK2 CDK5RAP3 CHRM4 CIP2A COG1 COG2 COG3 COG4 COG5 COG6 COG7 COG8 COMTD1 COPS5 CRACR2A CSNK2A1 CUL1 CUL3 CUL7 CXCR4 CYB5B CYSRT1 DOLK E2F4 EED EFNB1 EGFR ELAVL1 EP300 EPHA1 ESR1 EWSR1 EXOC1 EXOC7 F2RL1 FAM114A2 FAM174A FBXO6 FN1 FPR1 GABARAP GABARAPL1 GABARAPL2 GCGR GCN1 GOLGA2 GPR17 GPR45 GRB2 GSK3B GYPA HACL2 HDAC1 HEATR1 HIP1R HLA-B HNF4A HNRNPA1 HNRNPU HSP90AA1 HSP90AB1 HSPA1A HSPA5 HSPA8 IFI16 IKBKG ILK INTS2 IPO7 ITGA4 JUN KIF14 KIR2DL4 MAX MCM2 MDM2 MEOX2 MINPP1 MOV10 MTOR MYC NEDD8 NF1 NPM1 NPTN NRF1 NTRK1 NUP85 NXF1 OBSL1 OCIAD1 OPALIN OPRM1 ORC4 P2RY8 PACC1 PDCD1 PDS5B PEX19 PI4KA PNKD POLR2A PRKACA PRKCA PRKDC PTPN11 RAB35 RBL2 RINT1 RNF2 RPA1 RPA2 SAAL1 SCN2B SCN3B SEMA4C SIGLECL1 SIRT7 SLC39A11 SLC60A1 SLC7A3 SMAD2 SNW1 SOX2 SRC STAG1 SUMO1 SUMO2 SUMO3 TACSTD2 TAF1 THADA TMEM160 TNFRSF1A TNPO1 TNPO2 TNPO3 TP53 TPST2 TRAF2 TRAF6 TTI1 TUBA1A UBC UBD UBE2I USP22 UTP20 VAC14 VCAM1 VCP VIPR1 VIPR2 VSIG1 VSIG2 XPO1 XPO4 XPO6 XPO7 YWHAB YWHAG YWHAH YWHAQ YWHAZ

Column: ADVS-12-2410285-s003.xlsx-S6-Table_S6_Colon-specific_gene; ADVS-12-2410285-s002.xlsx-S6-Table_S6_Colon-specific_gene
Genes (152): ACTG2 AHCYL2 ANKDD1B ARRDC4 ATP10B B4GALNT2 BEST2 BEST4 BMP3 BTC CA1 CA7 CACNA1C CALML4 CASP6 CCDC9B CCL11 CCL8 CDH17 CDK8 CDX1 CDX2 CEACAM1 CEACAM5 CEACAM7 CES3 CHRM2 CHRNA3 CLCA4 CLDN3 CNN1 CNNM4 COXFA4L3 DHRS9 DPT EML1 EPHA7 ETHE1 FAR2 FCGBP FOXP2 FRYL FXYD3 FZD5 GAL3ST2 GALNT12 GALR2 GDE1 GDNF GJC1 GLP2R GPA33 GPR15LG GREM2 GUCY1A1 HAND1 HAND2 HDAC4 HEPH HHLA2 HMCN2 HOXB9 HTR3E IHH INSL5 ITM2C KCNQ4 KLHL23 KRT12 KRT20 LANCL3 LEFTY1 LGALS4 LIMS2 LRRC19 LRRC31 LYPD8 MAB21L2 MID1 MIER3 MLXIP MRGPRD MS4A12 MTMR11 MUC12 MUC4 MYB MYL6 NKX2-3 NKX3-2 NOX1 NPY4R NRARP NT5DC3 NTSR1 NXPE1 NXPE2 NXPE4 OMP OTOP2 PDE3B PDE9A PHOX2B PIGR PIGZ PIRT PLA2G10 PLA2G2C PLEKHO1 PNCK PPARGC1B PPP1R14D PRR15 PTCHD1 PYY R3HDML RGS10 RSPO2 RXFP4 SATB2 SAXO6 SCNN1B SELENBP1 SEMA3A SLC26A2 SLC26A3 SLC5A7 SMTN SOX11 SPOP SQOR SRI ST6GALNAC1 SYDE2 TACR2 TIPE1 TMEM35A TMEM54 TOX TPSG1 TRIM31 TRPM6 TSPAN1 TSPAN11 TSPAN8 UGT2B17 URAD USP12 VIP XK ZACN ZG16

Column: ADVS-12-2410285-s003.xlsx-S7-Table_S7_The_correlation_between_SPOP_and_immunomodulators_in_COAD; ADVS-12-2410285-s003.xlsx-S8-Table_S8_The_correlation_between_SPOP_and_immunomodulators_in_READ; ADVS-12-2410285-s003.xlsx-S9-Table_S9_The_correlation_between_SPOP_and_immunomodulators_in_LUAD; ADVS-12-2410285-s002.xlsx-S7-Table_S7_The_correlation_between_SPOP_and_immunomodulators_in_COAD; ADVS-12-2410285-s002.xlsx-S8-Table_S8_The_correlation_between_SPOP_and_immunomodulators_in_READ; and 1 more
Genes (114): B2M BTNL2 CCL1 CCL11 CCL13 CCL14 CCL15 CCL16 CCL17 CCL18 CCL19 CCL2 CCL20 CCL21 CCL22 CCL23 CCL24 CCL25 CCL26 CCL27 CCL28 CCL3 CCL4 CCL5 CCL7 CCL8 CCR1 CCR10 CCR2 CCR3 CCR4 CCR5 CCR7 CCR8 CCR9 CD27 CD276 CD28 CD40 CD40LG CD48 CD70 CD80 CD86 CX3CL1 CX3CR1 CXCL1 CXCL10 CXCL11 CXCL12 CXCL13 CXCL14 CXCL16 CXCL17 CXCL2 CXCL3 CXCL5 CXCL6 CXCL8 CXCL9 CXCR1 CXCR2 CXCR3 CXCR4 CXCR5 CXCR6 HHLA2 HLA-DMA HLA-DMB HLA-DOB HLA-DPA1 HLA-DPB1 HLA-DQA1 HLA-DQA2 HLA-DQB1 HLA-DRA HLA-E HLA-F HLA-G ICOS ICOSLG IL2RA IL6 IL6R KLRC1 KLRK1 LTA MICB NT5E PVR RAET1E TAP1 TAP2 TAPBP TMIGD2 TNFRSF13B TNFRSF14 TNFRSF17 TNFRSF18 TNFRSF25 TNFRSF4 TNFRSF8 TNFRSF9 TNFSF13 TNFSF13B TNFSF14 TNFSF15 TNFSF18 TNFSF4 TNFSF9 ULBP1 XCL1 XCL2 XCR1
